Paper: PMC12456801
Source: Rummagene, which extracts columns of genes from supplementary tables. Genes are given as human symbols even where the study used another organism, and not in the table's order.

Column: pcbi.1013495.s001.pdf-8-Unnamed_0
Genes (5): C4A C5 C6 C7 POLR3G
